Paper: PMC11494963
Source: Rummagene, which extracts columns of genes from supplementary tables. Genes are given as human symbols even where the study used another organism, and not in the table's order.

Column: 40659_2024_Article_555.nxml-Table_2-Bta_symbol; 40659_2024_555_MOESM3_ESM.docx-1-Bta_symbol
Genes (9): NUPR1 FETUB MUC13 UCHL1 HSD3B1 HNF4A USP2 TFAP2A GAB1

Column: 40659_2024_555_MOESM1_ESM.xlsx-1_OES_vs_C_FDR1-Bta_symbol
Genes (1715): ZNF445 HOXB9 GNA13 PODN PDPK1 MACROD1 ALDH1L2 CHGA TEAD1 MOGS TTC3 RETREG1 CLCN7 ZNF275 DNAJC5 FRMD1 ASF1A ASTE1 PLK2 SLC4A5 ADM KLHDC10 SFI1 WLS KLF15 TENM3 DENND4A ST3GAL5 B3GALT5 ZNF135 TDRD1 ATP5F1D MAEL DICER1 CBX7 ADPRH STXBP1 ELP2 COX7C FMR1NB PRSS8 SCRN1 ZNF383 MYO19 RHOD SERPINC1 POLB CASP8 PMP22 ZNF142 BCAR1 MBNL3 SUSD4 UBR3 VAPA OSBP OAZ1 SLC37A1 COL17A1 SDF2L1 CPNE1 ZUP1 TRIP4 NUDT11 PXDN ZFP36L1 ENO1 LRRN4CL MPC1 PRSS38 SLC25A5 CLASP1 SNX30 TTLL4 SAFB KATNAL1 CLTC ITM2C MINDY3 SLC23A2 TUBA4A COL27A1 B3GNT8 TARS1 ZMYM4 SYNJ2 MBD4 NOC2L PLCH2 UQCR11 MYG1 TMEM45B SCLY DEGS1 SYNPO2 ADCK2 TOM1L1 MAL2 TAF15 ZMAT3 CTSA SH3KBP1 IGSF5 PTCH2 CCDC89 OS9 ADAMTS1 GPHA2 ADCY1 SEC61G ANKRD1 PCYT1B PCGF3 VCL FOXP1 ZNF18 CIAO3 PTPN5 CYBRD1 URM1 PRRC1 SLC8B1 SMIM14 MAEA PLCB3 BCKDHA TMEM35B SPA17 RBMXL2 TMEM88 TXNDC12 CHAF1B PGAP1 NOTCH1 RNF220 CFLAR GCM1 SARS1 PLEKHA6 CSNK2A1 SHROOM1 GINS1 TRIR STEAP3 UBE3A GXYLT1 BCL6B SYNCRIP BFSP1 ITPRIP FAM131A ETHE1 VEGFA HOMER2 RIPOR3 GPRC5C GPC1 TUFT1 MGAT1 LONP1 ORC2 TMEM120B ME1 MAML3 KSR1 NCK1 SLC13A5 BSPRY TPRG1L PPIL2 EMC8 ENOSF1 CD177 GNG7 RASGRP2 FYTTD1 WDR41 KIAA1549L TMEM131L GPRC5B PNMA6E SIPA1L2 TSPYL2 PREB EPN2 PPP1R16B ALDH4A1 FMNL1 BEX5 WEE2 CAV1 TATDN2 STS CD226 UBC SEC11C PYGL HRAS URI1 COPS7A RASSF8 SEC61A2 PLA2G15 MAPK4 SH3RF2 CLPTM1L SLC25A20 GAB1 SEPHS2 TMEM127 RPS4Y1 NOS2 PTPRS TMX3 ARRB2 PRXL2B CHORDC1 AKT1 ZNF7 CTDSP2 FAN1 RTRAF LYPD3 GJB5 RRBP1 PWWP2A GLO1 RMC1 PNPO ADAMTS4 ITGA6 KLK6 ACAA2 MOB3A CERS2 ARHGAP8 SLC35E1 AKR1B1 HNRNPL TMEM150B RFXANK CCNI NDUFA11 GLIS2 FICD RAPGEF1 PSIP1 RASSF9 RIOX1 MAPRE2 SHISA2 PYURF SAT1 LIMS2 TMEM248 RRAGC SPSB4 GM2A DLGAP3 WDTC1 A2ML1 CCND2 DUSP28 APPL2 BUD23 ALDH16A1 PLEKHG4 EHD2 RAI14 FETUB COMMD7 IL10RB ESR1 EIF2AK4 SORBS1 TRIM7 TXNRD1 CTSC RANBP3 DDX46 GLIPR1 ATP6V1A CRB3 TMEM115 KLHL21 OMA1 H4C16 CYC1 BCKDK ARHGEF17 CHCHD10 JAKMIP2 SYCP3 A4GALT SLC5A3 LARP6 SRPK2 TANC1 NUPR1 NR6A1 SLC13A4 STK31 ZNF691 CLDN7 UNCX S100A2 TAPBP NDUFA8 GDPD5 PIGY MRPL20 HYAL1 DPY30 RPA1 CHMP5 ARFGAP3 CCDC93 SLC9B2 EMP2 B4GALNT3 EPHB3 MLXIPL MUC1 TTC7A SLC1A3 ALOX12 SLX1A TOMM7 DAPK3 NCAM1 NCOR2 CRISPLD2 SACK1G PRKAB2 FAAP20 SNRPN GPRIN3 SQLE IER2 TMEM86A LRPAP1 PSPC1 CDIP1 RHOBTB2 PRKG1 RUBCNL PLPP5 MRPL54 TSPAN14 CENPW FNDC10 LYPD5 MEGF9 DDHD1 ZNF684 BOK LYRM9 MTHFR USP16 TMEM268 SELL TMEM139 TUBB3 CDIPT CDH24 IQSEC1 PFKL PPP1CA OCLN HDAC2 CPEB1 SELENOH GOLM1 KREMEN1 RPTOR RALB UBE3C DOCK8 L3MBTL3 MTHFD2 FEM1A SPAG5 SPTLC3 ADGRF5 ZNF333 GPX2 GGT1 FLII CTDNEP1 TMED9 BTG3 BHLHA15 PPP1R1A FSTL1 NUP58 RPS6KA1 MXRA5 DNMT3A COPG1 PRDX1 PGAP4 CEMIP2 CD151 SEC23A CRPPA DPYSL3 DECR1 RAB3IL1 ID1 OSBPL3 RELCH RBBP8NL LY6K GATAD2A AMIGO3 GPLD1 NBEAL2 ACTR3B TDRP TEX13A TOLLIP ARL13A CLDN3 GPA33 HERPUD1 TACSTD2 MAD2L2 TEDC2 HES1 BRDT ITIH5 NPBWR1 TFDP2 PCNX1 SERPINH1 PCSK7 YARS1 TSPAN13 SAT2 P2RX3 CDH26 ATG2A ZNF189 PPM1H BPGM PRP4K HPCAL1 CARMIL1 NAV2 CD99 SLC29A1 DERA ZIC5 ARFGEF3 HSPA4L DNAJC1 ZBTB9 HNF4A MGARP UNC13B SIMC1 NOTCH2 IVNS1ABP SLC5A6 TMEM132B FAM234A TMEM150A NSDHL IL6 SLC39A6 PUDP NHLRC3 ZNF77 RTCB SLITRK5 CKMT1A PAPOLB AHSA1 CUL7 TBC1D22A ABCA1 SELENOS DGKD PRKD1 REEP5 AGAP2 SYNGR2 BAIAP2L1 BSG TYK2 CACNA2D2 MMP15 IFT122 AIFM2 ATP8B4 MAP4K4 TMPRSS4 NCOA3 FSCN1 FOXRED1 P4HB AJUBA VWA5A PCYT2 ERICH5 CYB5R3 WDFY3 OSTC LRIG1 RBM44 ABHD8 TBC1D30 NADSYN1 CEP55 IGFBP6 NDUFA3 HDAC5 SATB1 NOAZFP TC2N USP37 GPT2 PLSCR2 PPME1 WNT3A HMCN1 APBB1 SIRT5 CLDN8 CLN6 TRPV5 HSD17B11 SNURF OTUD5 PHF13 OCEL1 SCAMP2 CREB3 GRB7 POLR1E SLC4A2 MYDGF NPEPL1 PADI1 NUP93 ELOVL1 RBMS2 FGFR1 TMEM276 EXPH5 EML5 AMDHD2 TOM1 MAZ IGF2R MBP SMDT1 ILDR1 ESYT2 NDUFAF3 UBASH3B ABCG2 NEDD4L AOX1 MIGA1 PRUNE1 SDF2 IGFBP3 UBE2E1 LGALS4 QSER1 MAD1L1 TRPV4 DPY19L1 DNAJC11 PHF2 SLC39A2 KCMF1 ACO1 MICOS13 KDM4D IFRD1 USP47 HIGD1A CARS1 CGAS MCM7 OTUD6A PPM1J PDZK1 DCTD TERF2 ATG5 SETD7 CAPRIN2 MAGEB1 DDAH2 SUPT4H1 ADAM19 CLP1 IDH3A DOCK2 REC114 CTIF SEC24D DGAT2 SFPQ NPTX2 LBR GGA1 TTYH2 ABCC1 GANAB PALM2AKAP2 H2AJ POLR2A NFKBID B3GNT7 SEC61A1 ABCG8 C3 TPRN EEF1A2 HENMT1 TSPAN3 RAD51B MCRIP1 KDM6B HS1BP3 VDAC3 HSF2 CASTOR2 PLEKHA4 GJB4 RNH1 ADAP2 CRIP1 DOCK1 PEPD CCN3 MKX ABCC3 MYBPC3 FAM177A1 NDN UXS1 PIGQ PTTG1IP PPFIBP1 NEFL GET3 RAB17 HMGN1 GRID1 UBE2H EVA1B ARHGEF16 HSPA4 KLK7 ABHD2 SYT14 AP3D1 CYB5D2 TMEM33 RNF10 DEPDC7 MARK4 ZNF367 ADAP1 SLC41A1 NSMAF CTNNBL1 UFM1 BAG2 GBA1 STN1 JCAD CRYL1 KRT80 TMX2 ARHGEF12 TLE6 CPVL TMEM214 MAB21L3 ZBTB2 WFDC1 GPAT2 PIM1 MPRIP PSPH USP33 TUBA1A PALD1 PRKAB1 SPG7 HSD3B1 POLR3C CEBPB SEC16A PLAU MTDH PTMS MRAS PIWIL2 DNAJC3 PACRGL LIMA1 PYGO2 CHML NDUFAF2 MIEN1 ABCG5 PLEKHH3 ARHGEF10 ASH1L YIPF2 UGT1A1 CLGN PIGZ FZD7 PLS3 DHX15 CLDN6 ZSWIM8 CHD7 GPR68 CHKA GTF2H5 RAB5A TPPP3 G6PC3 MTR LGALS8 DNAH8 TUBA3E RFK ATP2A3 NOP2 SOX15 MED29 AK7 SPTLC1 RACGAP1 TAOK3 PGD PRRC2B ZNF512B REXO2 BRCC3 CNNM3 MESD DENND1A SSR2 MLH1 DSC3 SOS1 CPSF7 BLVRA TAF7 TRIM46 KDM1A BTK PYGO1 EFR3B ZSCAN26 SLC12A2 NQO1 URAD TBC1D10B MORC4 METRNL SURF4 ATP6V0A4 IDS NEU1 UCHL1 RAD23A ANO8 FAM13B MRPL36 FBXO30 TSC22D4 RIN3 RBM19 PSENEN PPM1K FKBP10 TBCEL POLH IQGAP3 NRCAM ANKRD44 UBE4A CYP11A1 NFYC PRPSAP1 ALS2 CACTIN PUS3 AXIN1 ABHD16A CCN2 LITAF FZD4 ANKRD54 PC GDI1 PDXK UAP1L1 SMPD1 LDHA GGTA1 DIS3L RBL2 ANO6 PANK1 PLXDC2 THBS1 AHCY EIF4A2 SLC66A2 SYVN1 SAMD8 MAP4K2 SLC43A2 SLC39A7 HEYL SLC28A2 DUS3L TM7SF3 RBM24 GPX1 PPP1R9B RYK MED24 KLC4 P2RY2 MFSD11 TFAP2C MTREX RAX RIMS4 PODXL DHRS11 SMG5 SRM ATP11B ZNF81 NIN ACTA1 ZSCAN12 TDRKH FBRSL1 YBX1 AMPD2 ARF1 COPB2 ZBTB6 STK25 FAM181B FGFR3 MCRIP2 PACSIN3 FOSL2 SFR1 FBXO21 PUS1 MBOAT2 EIF2B5 APAF1 TRAF7 MAML2 TEX12 TRIP10 PGP VTA1 CCNG1 SLC60A1 POLR2E MDM2 AQP3 CDK3 ZSWIM6 NDFIP1 SOHLH2 BRI3 ITGAL ZDHHC7 VAMP4 ENC1 RALGAPB REV3L PSEN1 STX4 TMEM238L ZNF814 EIF5A2 NID2 ICE2 GAA CCSER2 FGG PCMTD1 SLC7A4 ITPR2 CEP72 ALDH3A2 RAB43 EIF2AK3 SNTB1 KLF9 SDK2 RUFY3 ALAD PTP4A1 SLC43A3 CDK5RAP2 SULF2 KIF26A TMEM79 TWF2 HMGN2 CUX1 CTNND1 ICAM1 EPS8L1 PPP1R21 TMEM135 SLC38A10 METTL9 CYP2S1 FBXL17 NEO1 SH3YL1 HECW2 ZNF800 OSGIN1 TSPAN31 CRKL NANP POLR2M DNAJC25 DLX4 ARPC5L CDS1 ORAI1 PRKCD NDUFA10 HMMR TNFRSF9 CCDC85C FOXI1 KIF14 GOT2 BMP6 RMDN3 GPN2 ARHGEF18 LRIG2 MGLL SCIMP PGAM5 HSPB8 SDHB CAMSAP3 DNA2 ABCD4 DCAKD USP39 CARNS1 SLC52A2 FAM89A IP6K1 ATP6V0B DDIAS SLC28A1 FBXW8 SLC39A8 COX6A1 SCOC LCK PTPRZ1 STK11 KDM7A BTBD10 NDUFA6 DLX3 RFX7 CNDP2 GALC CT55 DMTF1 GAK RBMS1 MOB3B LRP5 MRPL39 DYRK3 DENND5A AZIN1 SLC25A13 CDC123 TIMM21 RPRD2 ASCC2 DMKN FAM110B ATP5MJ GEMIN7 SLC12A6 SPDYC MCOLN1 ARHGEF1 MTFR1 INPP5K HK2 UNC13D SBNO2 SEL1L3 LPL BIN3 RAB35 CNTROB ACSS1 RNF149 ACER3 LANCL2 CARNMT1 GALK2 TXNDC11 NIFK MRPS10 ERG28 ETNK1 MAF1 HGS CHPF TCTA SLC19A2 CAPNS1 SKP2 WWC2 BZW1 SPHK2 KARS1 HIRIP3 EPHX2 DNAJB9 FBXO25 ANKRD10 UBE2Z SRPX2 PRPH DOP1A ICMT SNX8 FAM184A APEX2 CATSPER2 FAM234B LYRM4 TCF19 THOC6 MNT DYRK1A HDAC1 LPCAT3 FRG1 HBEGF ADI1 MMP12 WDR59 SLC45A3 COX15 EAPP LRP10 EZHIP TEAD4 HSF2BP CHI3L2 CNPPD1 TEDC1 ENAH ASS1 EEF1E1 CLN5 EPHX1 MTFP1 FOLR3 CAAP1 SLC66A1 SETBP1 KCP ZNF397 ANKS6 MOB3C TIMM8B MYO1D ANTXR1 COL6A1 GLRX2 SLC7A8 SUB1 FAT1 TNFAIP8 CAT TIMCC HM13 BUB1B FABP3 SLC13A2 SMN2 SOD1 SUGP2 SLC5A11 PALS2 DGCR8 UPK2 RCSD1 SLC25A24 ST6GALNAC2 NTAN1 CDK14 MLX VAPB TEX11 RWDD2B GMPPB FIG4 GAREM1 IBTK FOXN3 PGAP3 AGFG1 AGPAT1 OOEP SEC24B NGEF KLHL40 TERB1 IDH1 PKD2 KITLG PDZD4 ADAMTSL4 TMEM59L LMAN2 ZNF618 UBAP2L SLC15A4 ZNF215 UBXN11 CAPN15 UBTD1 TEX13D VWA7 DGAT1 ACSL4 CAMK1D FAM171A1 HDAC7 MFAP3L MZT1 TMPPE AKAP11 MFSD2A JMJD8 SPOCK2 SYT17 TLN2 HAGHL CDC7 RASSF7 TLCD1 GPI CLN3 UGT1A6 SUSD1 NUDT10 DGKZ TSC2 SBK1 USP10 RARB TKTL1 APBA2 LGMN MCOLN2 MPV17L2 ZNF354C TMEM63A JADE2 RXRB SEC14L1 PRTG GORASP1 MYO1B PEX3 KRT16 EDEM2 LIN28B SIRAL2 WNT9B PNPLA2 NARS1 NUP42 GALT DNAJA4 KNTC1 TRIM6 FAM151A SPRY4 KDM2B WARS1 ARHGAP45 DPP4 WHRN PLS1 TBX20 NCBP3 PELI3 GUCY1A2 EPS8L2 SRI HTATIP2 LRP12 PRPF40B STXBP6 LZTS3 EFNB2 MAP3K5 RDM1 APOBR ZBTB10 SPTBN1 PSMF1 AQP11 PACS1 CAMKV STRN3 CRBN FZD9 DESI1 FEN1 CNDP1 AK3 PI4KA SEMA4B TFRC ANKRD31 WDR46 SPATA20 GLUL CHN2 LEFTY2 FXR1 ZMAT5 HNRNPA2B1 MBD6 ACLY THOC5 ID4 TMEM203 SLC29A2 COL1A1 ARAP1 EDN3 PHF19 TBC1D9 ASNSD1 STAT5B NUP54 UPP1 LRRFIP1 NCKAP5 REPS1 UBE2Q2 TBC1D9B MAN1C1 SLC10A1 ZNF202 FASTK PCDH7 RAB12 RNF44 STEAP2 TNFRSF10D ARHGEF28 FAIM MUC13 AMMECR1 VPS35 TOMM40 DAG1 INSIG2 TPM1 SH3BGRL3 CHCHD3 GABPA SLC31A2 BAZ2B ZDHHC5 ELF3 DPM2 CLSTN1 PCP4L1 CAMK2G CUL3 GRHPR MSMO1 TSLIG1 RAB8A FKBP15 TCP11 AASS SHISA6 SNX7 FBXO6 CIST1 MXD1 SNRNP25 CREB1 CSNK1E CNN1 JAG1 ALS2CL GNAI1 PDHB GRK2 CNN3 LIG1 TPM2 NT5DC3 CCNA2 HIPK2 ITGB5 FAM174C CDYL2 HOOK2 FAM241A MKNK1 UGT8 EIF2S2 SHMT1 BABAM1 MYO6 ALDH1A1 PRKCZ SND1 GPS1 NSUN2 TOMM70 B3GNT2 PRMT5 VWA1 DPM3 POR HYOU1 EFHD1 PGS1 GK CLPTM1 ZNF664 KBTBD8 PCSK5 FBLN7 ARRDC1 TLE3 GLIPR2 SLC39A1 OTX2 BMP7 ERRFI1 TRAM2 ZER1 LMAN1 PLEKHA1 PRDM11 DNM2 RNF216 MRPL15 PAK4 TSTD2 ARL4C ROBO4 APPL1 EML4 EID1 PSMA2 ARG2 ALDH9A1 SLC3A2 RAP2B RPUSD3 CAST EPPK1 TNFRSF12A TMEM254 DDOST NKAPL MARS1 MPPE1 SCML1 PAIP2B MTMR9 ZP4 CPSF4 THOC1 MICAL1 PTGES DENND2D SLC26A2 TSPAN6 LBH GAS2L1 CPM ZBTB7C RNF168 GATM TMEM259 AKAP8L LIPA ACTN4 RAB7A FOXI3 RAB11A TMEM108 PSMD5 SF3B4 STK26 DDIT4 KLK5 CBX6 CCDC68 ARRDC4 COP1 PPIC ANKH DNAJC21 OSBPL2 DPCD KIF5C CFD PLIN3 GLRX5 SLC45A4 ARL14EP KYAT1 PON2 SIGIRR HIP1 MYEF2 TMEM59 WSB1 ITSN2 BTBD2 LSR PAG1 SPIC TLCD4 CDKL2 DDX4 STUB1 RAB4A PDZD11 SLC25A10 RPA3 CD44 GLS RGMB KIF1A ACIN1 TNS3 ATP2C2 CTC1 NUB1 MSRB1 PSRC1 CTNS SNX2 RPS6KA3 KRI1 TMEM170A FER GYG1 SNX33 MKRN1 SSNA1 HAS3 SLC25A29 MTHFD1L LMO1 PDE6C UBR4 MNX1 SV2C EML2 PEG10 BEX3 CHST10 FAM199X SLC35A4 SPP1 FKBP2 SUN1 OCIAD2 ACSF3 TJAP1 PROX1 SLC35F6 DPF3 PLEC BCO2 DFFA RABEP1 EXO5 AKAP6 R3HDM1 COL22A1 CHD4 ARL14EPL HOXC13 NF1 GPR157 NOP58 FREM1 TIMM13 NOP14 ATP2B1 IQCC PARK7 STYXL2 ACTR1B STON2 HDAC6 GTSF1 GNPTAB DNAJB12 DLC1 CDC42EP1 SFXN4 TPP1 SMPDL3A ABLIM1 NR2F6 KRT7 ADA RAMP2 CD24 IFFO2 PARN INPP4A NDUFS6 PHLDA3 ZNF280C HYAL2 ZBTB18 PRUNE2 GCNT1 SGK3 ARL6IP5 CENPO HMG20B OXCT1 POP1 CLMN CDC42 PLEKHA2 SLC1A1 TTN TM4SF1 STX11 ERLIN2 GDF3 DPH7 PRSS22 CLIC4 LMO4 KIT GNG2 PIMREG DMC1 ARID2 PIP4K2B FGFR4 PRODH TGIF1 HSPB1 H2AC18 NUCKS1 STARD10 NMT1 ATP5MG CENPT MAOB DHX37 NR1H2 SLCO4C1 MAST2 ALG5 ADH5 RASL11A DIP2B USP40 DHCR24 STXBP2 KLF12 KALRN PFN2 THSD1 GPX3 CETN2 VGLL1 CEBPD KRT79 SLC25A30 SLC39A14 PAN3 TTYH3 ANK1 TNN ZBTB42 ALDH18A1 KLF7 SLC38A2 KIAA0513 KDM4B ADRA2C CLTA SOSTDC1 SESN3 ZNF132 NT5DC2 TIMM44 SHANK2 BICD1 INTS12 HSPA1A PJA2 KIFC3 BOLA3 FRMD4B LHFPL4 MAPK6 EHD1 ABCB1 SLC27A4 FAM53A MARVELD1 CD40 USP2 PRSS23 CHP2 PTOV1 LRRK1 TFAP2A FBXO5 LDLR PYCR2 SRP68 STYK1 COPE SERINC5 SMIM1 PABIR2 TCEAL9 IFRD2 H2AC19 GLMP LNPEP HMOX1 CRELD2 PTK2 CAPN1 DDIT4L PLCD3 HPS3 RDH12 RIMS3 LRP2 CLIC1 MTFR2 TRIM38 TLE5 FAM43A ZFYVE21 GMDS GNG11 RMND5B SVIL FANCG BLCAP CCDC9B LRRC8D TGFBR2 ATP6V0A1 FZR1 RNF4 TMEM125 DTWD1 ESRRA ABCD3 XPC IBA57 ELOVL5 PPP1R12A SIN3B TSPEAR NBDY AP3M1 JAK1 EIF5 HECTD3 ANKRD50

Column: 40659_2024_555_MOESM1_ESM.xlsx-2_7dOES_vs_4dOES_FDR10-Bta_symbol
Genes (218): ARHGAP8 DENND1A CRABP2 CAVIN1 ZUP1 TBC1D8 ANKH EID1 SRPX KITLG MAEL NRBF2 CUEDC1 ERI1 KATNIP GNG11 MAGED2 SERPINH1 NUP54 SHFL CCDC152 BAG2 CDYL2 C3 SLC7A8 SGTA CTIF ATP6V0A1 TXNDC9 TDRKH CAV1 ZNF654 CAMKV CCT8 FBXL6 ACOT6 FNBP1 SLCO2B1 KRT16 NENF FKBP10 APEX2 VGLL4 EXOC4 ZP3 BCKDK MAP7 EMP1 PEAR1 SOS1 HSPB8 TSC22D2 HOXC4 SCRN1 CGAS PLS3 TSPAN1 NUDT8 COL1A1 ZNRD2 RAPGEF1 POLR2A RASSF8 ST3GAL5 RWDD4 GDF9 UCHL1 MAP3K10 TSPAN6 WDR20 FIG4 TNFRSF9 MYL12B MOGAT1 A4GALT SUN1 EIF4E3 ATP7A KLK5 SMARCA2 HES7 COG7 LIMS2 ZNF280C KHDC3L ARHGEF26 PKD1 ZNF326 E2F8 GBP1 ARHGEF16 H2AZ1 BRI3 ANK2 FOXD1 UBL4A PEG10 RPS4Y1 PDSS2 RIPOR2 RNF149 ARFIP2 MAGEH1 MAGEB1 TCEAL9 ARHGDIB ILDR1 NOBOX SAT2 RBP4 KREMEN1 EMB FZR1 CRYL1 UPK1A LIG1 SCRIB DGAT2 KXD1 IDH1 GNPTG NCAM1 STAG2 DPYSL5 GATA2 LMO1 HEBP1 CARNS1 ST6GALNAC2 RAP2C RSL24D1 CARM1 GPI COPS8 UNC13D YBX2 CCN3 VPS26C SLC12A6 TYK2 WEE2 ABCB1 TEX11 TEX13A ARL13A CCDC106 ASS1 NSMCE3 TLN2 PSMA3 ARMCX4 SLC49A3 FGG EPN2 PACS1 TRIM66 FGFR1 PDE6C IP6K1 CETN2 IFNAR1 SYNE2 TONSL TMEM125 VWA1 CASP8 EHD2 DDIT4 KLHL13 SNRPB2 ANKRD50 ANKRD10 TMEM63A KIAA1328 SYT5 HELZ CEP104 CHST14 ERN1 TRAF7 RAP1B CRPPA COMMD4 TESK1 ARMCX3 TRPV5 MAML3 SRPX2 SOX15 ATP23 JAZF1 TUBG2 ANKLE2 HVCN1 NHSL1 TERB1 MEGF9 NPDC1 STEAP2 SRI DTWD1 CHD1 SLC25A11 HS1BP3 VWA5A TUBB3 SULT1A1 PAIP2B LARP6 MMP12 DOCK8 MVP PRM1 DHRS3 ZBTB10 CD48 BEX5 RNFT2

Column: 40659_2024_555_MOESM1_ESM.xlsx-3_20_vs_5_O2_FDR5-Bta_symbol
Genes (1092): PSMB9 RBP4 P2RX5 FNDC3A FABP3 HYOU1 HHIP KTN1 EVPL RAB17 THBS2 LIMA1 PHLDA1 ACOX3 SNX29 IKBKB NEK7 TDRKH BUD23 HS1BP3 RUFY3 H1-5 KIF26A DEK PSME1 MAP3K5 KLF10 SON AMDHD1 AK3 CD59 PECAM1 IFT172 NGDN SNX9 IMPDH1 RAP1B SERPINB5 JUN HKDC1 NR4A1 PUS3 SLC38A2 ARID1A PLEKHA6 FOXD1 CEP128 MAP3K9 ANKZF1 TRPV2 KLF15 UBE2H STX16 UBE2N MINAR1 ATG4D TMEM125 NRGN RALY UTRN BBIP1 ALDH1A1 PSMD9 FOS ZAR1L ARID3A KREMEN1 TRAM2 PCDH1 ENPP1 PDGFRB KLF9 GPI PGLYRP3 PAQR3 RASEF PTPN14 KLHL40 RNFT2 SOX2 MAML2 IL20RB INTS10 EGFR B4GALNT2 FBXO47 MOB3B GAREM1 MARVELD2 PLS3 PPP4R3B MC2R CMTM6 CCAR1 ANK2 H2BC13 SNX6 NUPR1 KHDRBS3 CRYM SKP1 ASPNAT FYB1 NSD1 EFHD1 GPA33 BHLHA15 HSP90AA1 GARS1 TCHH HTRA1 USP54 EGR2 SYNJ2 GOLGB1 SAPCD2 GEN1 EGFL8 KIF5B ESCO1 SCAF11 THYN1 NME2 LRRC15 CRCP SLC38A9 ZNF638 COMMD7 UBE3A ARAP2 NAPEPLD SUPT4H1 CCDC186 TPP2 SLC7A2 SENP2 MRPS15 H2AC15 CNN2 ALDH1A3 H4C8 CNNM3 BMP15 VPS33B TOMM34 WNK2 TPBG GCC2 ITCH EHBP1 ANKLE1 LY6E LRRK1 HSPA4 ADSS2 TAOK3 CMTR2 SPOCK2 ADISSP GALK1 TEX10 SIDT2 PHF2 ZCCHC14 CD24 PORCN NR5A2 SHISA5 ATG16L2 MAP3K4 HEXA GBP4 MDN1 VPS13A PDCD6 USP31 KLF12 ZNRD2 SCIN WWC2 TMPRSS4 CALML5 SH3PXD2A CYRIB ZNF532 H2AC16 TRMT2B AFG3L2 ZBTB7C H2AZ1 HNRNPUL1 CTPS1 CEP83 BHLHE40 LPAR1 PMP22 MYZAP H2BC14 ECPAS MYCBP2 SLC66A3 PIGU B3GNT3 TEDC1 SLC39A4 ATP2B1 SNAI1 PTCD2 COL4A2 CEP104 MAP4K3 PPP2R2C KAT6B GNAI1 TMF1 INSR ANXA5 RBFOX2 ANKRD44 TPR TDRD1 SLC41A1 MPP2 ZCCHC3 HDAC2 RNASE10 NMRAL1 PRKAB1 ARF3 CREB3 LIPT2 NSD3 CCDC91 GAB1 AAK1 MYLK COPS8 CSNK2A2 FOSL1 USO1 TOPAZ1 PPP1R12B RAPGEF1 ERGIC1 TUBE1 GPSM2 MARCHF6 PHF3 LOXL2 EXO5 ATF3 CHD9 TPD52L2 NPC1 PADI6 SLC6A9 FAM110B OCIAD2 PSAT1 CALD1 ELP5 TESC CHFR CDC5L LIMCH1 FAM120A ZNF404 GUSB EIF5 SAXO1 SLC16A5 KLHL27 SPG7 EGR3 PRKAR2B ZC3HC1 UBFD1 CAPN6 MTUS1 TOP2B FGFR1 ARFGAP3 RAB6B LRP2 CDCA7L FETUB TEX9 PPP1R2 UNCX FGF12 R3HDM2 IL17RD SLC31A1 DGKD CAMKV CSKMT MIA3 DSG2 NSRP1 DPYSL2 ATXN10 MTX1 LRRC1 ZBTB16 AGAP1 AKAP9 RAB25 BDP1 TSEN54 CHORDC1 NCLN KIF9 TFRC PTPRZ1 GLRX WDR59 DRG1 MAML3 CCDC88C SPARC MED6 H2AC7 FKBP2 MCEE HSPA1A EPRS1 GPX2 FOXC1 PATJ TK2 ADAT3 KCTD21 ATP2A3 TBC1D9 TLCD4 GNGT2 CHPF2 TMEM106A COPB2 LRRC45 PPEF1 PPP3CC DOCK9 DPEP1 ASPH NXPH4 SLC29A2 FAM234B ALDOC NCOA2 ROCK2 BTK H3C12 EFNB2 AACS CD99 CCDC152 ACTA1 ADAMTS17 PKHD1 DLC1 RBM24 TP53INP1 FRMD4B RORA CENPV H4C4 MOSPD3 NBDY RAD50 SPRY4 MBOAT2 KLF7 SEC62 VAV2 NOTO GPC4 H2BC3 LGMN TPMT DNAJC15 ASAP2 RABL2B HUWE1 LRIF1 PPP5C MAGI1 HSPH1 CDK17 GNG2 UCHL1 HSPA5 MARVELD3 PTGR2 GPCPD1 CCDC93 PRPS1 ESR1 IL6 WDR4 RBM3 H2BC17 CCDC80 PNPLA3 NMT2 IER5 EIF4E1B CRPPA MAGEF1 NHSL1 ADAP2 MAP3K1 PLCB3 SETBP1 TFPI HES7 NDRG2 PLAG1 SGPP2 TRMT1L TROAP CT55 TRIO AAMP VPS41 PDE3A EMILIN2 BIN2 TGFA CLCC1 FKTN H2AC4 PEG10 PCYT1B HTATSF1 GRK4 NDST1 OXCT1 TEK TST RASSF8 OSGIN1 MAPK8IP3 RBMXL2 PDIA3 KDM6B TMEM238L H3C6 CDK5R2 NRXN1 IDH1 RAB3IL1 THOC1 NPM2 AARS1 COG6 NUBP2 LHFPL3 RNASEH2A H4C7 SBK1 VPS4A HDDC2 IFNAR1 EIF1AY TNNI3 CAV2 CWF19L2 CHP2 SOX15 LHFPL2 EVL AVIL MARCHF7 SCAF4 ZNF236 CBR3 VPS37D ZDHHC2 TRPV5 PITPNC1 GAB2 SPP1 A4GALT ERAL1 BANP DELE1 LRATD2 TSPAN33 FCHO1 PTCH2 SLC44A1 ZNF704 CCDC71L HOXD9 CHD5 DUSP5 TMEM218 STYK1 TBC1D1 RMC1 MYC TUB GSTZ1 NOTCH3 AGBL5 PLK2 KSR1 SMPDL3A CLN8 TIPRL NFATC2 CACYBP FHIP1B CAPN10 PPP1R1B SLC25A11 DAAM1 HDAC11 SUN1 SZT2 TNIP1 NUDT13 ANKH NAA15 MAK16 KLHL15 RBBP6 B3GNT7 SH3RF3 SORBS3 AKR1B1 PAOX CMTM3 ACOT6 GAN SNRNP25 ZFHX3 HYAL2 MAN1C1 HECTD4 SMC2 RHOD EID1 YEATS2 MCF2L SOHLH1 CELSR1 GFOD1 DOCK1 NRG2 FYCO1 ATP6V0B SPATA18 FBH1 RANBP3 FBN2 VRTN TBC1D9B CLN5 GCM1 PLXNC1 UGT8 FLT3 COMMD4 DHX37 UBE4B FBXO7 B2M BLVRA BNC2 RGS14 CSRP1 AZIN2 H2AC12 RGS16 TAP2 RTCB BICRAL DGAT2 JAZF1 TEX13D RMI2 ARHGAP25 TOP1 TAFA2 MEDAG PPP1R37 EXOC3L2 CUL3 H3-4 CPD KRT16 H4C12 KYAT1 EPPK1 MOS SLC39A6 SNTB1 SCN5A CPPED1 DEPDC5 CDC42BPG SUPT16H ARID1B GCSH GINS1 FBN1 CGNL1 LRRC8E IGF2R SLC17A7 KIAA1217 FRMD1 GLI3 NFKB1 SLC19A2 EIF4G3 HSP90B1 DUSP10 ZBTB46 GNG11 ITPRID2 BIN3 CLIP3 NFATC1 SPTAN1 MAGI3 ENO1 THY1 MSX1 BZW1 EPHA1 RPS6KB1 UPK1A ADCY2 SLC38A10 RPTOR YPEL5 PTPRG APBA1 NR4A3 CLN6 FLNA BUB1 KIF16B GPATCH3 PVR H2AC19 ARL2BP DMAC2 MEST GPATCH8 PALD1 BEND4 LRRN4CL DENND1A TONSL BEST2 BROX RBM7 PTPRA SBF2 OTX1 FEZ1 MAGEB1 H2BC6 LPL PPP1R2C PIP4K2A CAMSAP3 PDGFB ASH1L MYLIP SNAPC3 NCAM1 H2BC12 H3C10 H2AX MSH3 EFL1 CHCHD2 IPO7 SATB1 NUPR2 FOXO3 GGT1 ACP5 VWA5A PRDM13 MYEF2 SH2D4A MGLL LEF1 FLNB EEA1 GPATCH2 GFM2 CHD2 OSBPL3 SNX2 SPEN LARP1 GLI2 KIF13B H4C1 ZNF3 STIP1 ZNF622 ARHGAP18 TNIK GHDC RBP1 H4C6 FLRT3 B9D2 IQCB1 LCP1 TBL1X RPS6KB2 LOXL4 IRAK1 RND2 KCTD7 DOCK6 ZP2 PRSS23 KIAA1191 AGO1 BTG4 SENP6 OTX2 SYNE2 BCLAF1 MYH10 AMOTL1 H1-4 ABO CPEB1 TENT2 ZNF398 AKAP13 LRCH4 SMC6 FAM13C IFT46 TJP1 MAP4 MMP14 NPBWR1 ZFP36L2 H2BC18 LRPAP1 NADSYN1 ANKRD26 ZBTB34 TSEN15 TUBB3 TAT H3C8 APC CTSZ JCAD EVA1B HNF4A ZNF135 CHAC1 COX7C KNL1 ELAPOR2 NKTR NR3C2 GUCD1 ID3 ZAP70 ARHGAP21 MAP7 PADI1 GCFC2 NIP7 EGR1 RASL10B TSPAN6 NAAA H3C2 PHF19 HES1 MAP7D1 PSENEN TEAD4 AQP3 KLHL21 ATAD5 IRF2BPL POC1B HCK FAM161B H2BC7 KLHL23 CLINT1 EIF2AK3 PKP1 HMG20B ERI1 KIF1A PSMD5 FH PXDN PDE4DIP NOTCH2 PKN3 H2AC17 CENPT CMBL MLF2 INVS CYCS B3GALT4 FAM241A WDFY2 FBXO10 P2RX3 SETD5 ARHGAP8 TARS1 SHB MACF1 HELZ CHN1 MAGED4B CAMSAP1 FAM177A1 ERLIN2 DYNC1H1 ZNF132 FAR2 CELSR3 YBX2 SEL1L3 SALL1 KLK5 PPP1CC PHAX MAP3K12 TOR3A EIF3J RIOX1 PNLDC1 EPS8 ATF4 CD36 POLA1 GATA6 CYGB H1-2 PCOLCE AP1M2 SLC25A16 EMP1 GTF3C5 ULBP3 ANKHD1 CPLANE1 NPNT PDLIM2 RUBCNL MYO9B AHNAK ENTREP3 RC3H1 NR6A1 GJA1 SLC1A1 ZFP36 XKR8 ITIH4 NUDT11 SLCO2B1 TGFBR3 RFX3 HNRNPL GATAD1 TLN2 GSN ROS1 ADIPOR2 BRINP2 ANKRD50 OIP5 RASSF1 MAN2A2 SREK1 TSN H4C11 SENP3 PCNX1 GOLGA4 SH3BP5 VEGFA MVP SCP2 TEX15 NIPAL3 SELL GRAMD4 HBEGF MGA NES CLIP1 ZFYVE19 FSTL1 H2AC6 RNF114 SKIL FAT1 H2BC4 MARK2 CGN RITA1 ZC3H11A BRCC3 APLP2 LRRFIP1 ZMYND8 RNF20 CTIF GALNT3 NRCAM FBXO31 DCTD HEBP1 MIPEP PAXX POLDIP3 ELOVL4 CPSF7 ALDH1L2 SMC1A CACHD1 ENDOU DICER1 NTMT1 RIOK1 PTPA ODF2L RAD9A CMTR1 RPGRIP1L DDX50 MEF2D KDM4D FAM131B MOGAT1 PCCA ABCA3 GTF2I P4HA1 KANK2 ENTPD7 ATP1B2 NFE2L2 HERC1 ST14 IFI35 B3GALT5 RNF149 BAZ1A H2AC13 DEDD2 CDK5R1 NFE2L3 PITX2 HMGB3 CACNB3 FUCA2 SEMA4C BCL9 TMEM38A ERF SPTLC1 KATNIP TNRC6C INPP5K NDFIP1 DUSP1 HAS2 PRKD1 PSMD13 SHPK MAPRE2 LPCAT3 PRSS22 FGF16 FMNL1 PRDM15 DAAM2 RWDD4 TPPP3 COPS7A IL17REL GTSF1 NCOA6 PLOD3 CSNK2B TCOF1 WDR6 ZYG11A H1-1 DNAJB14 MYOF WNK4 CHAF1B CDC42BPB GALT SCUBE2 RECQL B4GALT5 SLC6A8 UBR1 H1-3 SYSRN FNDC3B TENM3 INKA2 USP13 GPHN CCDC92 SMIM1 NEFL SLC7A8 FKBP10 SLC29A1 TTC9 PLEC MFAP3L ITSN1 TTLL12 NUDT10 SEL1L SDF4 NLRP8 H3C1 PTPRD H2AC18 MBNL2 NUP58 BARX1 CYP11A1 MEGF9 POGZ UNC13B VPS35L BMP6 S100B NBEAL2 BOD1L1 NOSIP CBL ALDH6A1 ZFAND5 PLEKHG4 LIN7C CRELD2 BCKDK H2BC9 ANXA4 MFSD12 EFR3A SLK C3 POP1 GSDMC PLXDC2 ARFGEF1 ACACA TEX11 SPINT1 GCN1 LRRCC1 SIPA1L3 ZNF541 FLNC POLR2D PROS1 BNC1 LONP1 H2BC5 CENPF CADPS MTFR1 CEP162 TOM1L1

Column: 40659_2024_555_MOESM3_ESM.docx-2-Gene_symbol
Genes (13): GAPDH TFAP2A H3-3A HNF4A FETUB USP2 GAB1 HSD3B1 ACTB MUC13 NUPR1 UCHL1 UBB
